Paper: PMC7883450
Source: Rummagene, which extracts columns of genes from supplementary tables. Genes are given as human symbols even where the study used another organism, and not in the table's order.

Column: 40104_2020_544_MOESM1_ESM.docx-0-Gene
Caption: transport [28] were selected to study their differential expression, as shown in supplementary Table **1**  Additional file 1: Table S1. Primers sequences for quantitative real-time PCR
Genes (12): GRIN2C, SLC7A1, LUM, GRB10, PEG10, JUN, IGF2, MEST, VIM, PEG3, IGF2R, SLC2A1
